Paper: PMC6050033
Source: Rummagene, which extracts columns of genes from supplementary tables. Genes are given as human symbols even where the study used another organism, and not in the table's order.

Column: v1.xml-Table_4-Unnamed_1
Genes (9): APOA5, APOC3, CCDC92, CETP, GALNT2, LIPG, SBNO1, SCARB1, ZNF664
